Paper: PMC12269975 (part 3 of 9)
Source: Rummagene, which extracts columns of genes from supplementary tables. Genes are given as human symbols even where the study used another organism, and not in the table's order.

Column: mmc4.xlsx-GSE112705-Unnamed_9
Genes (2408): A1BG A2M AADAT AASS ABAT ABCA10 ABCA3 ABCA6 ABCA8 ABCA9 ABCB11 ABCB4 ABCC10 ABCC11 ABCC4 ABCC5 ABCC6 ABCC9 ABCG8 ABHD15 ABHD2 ABI3BP ABITRAM ABLIM3 ABRACL ABT1 ACAA1 ACAA2 ACACB ACAD11 ACADL ACADM ACADS ACADVL ACAT1 ACBD4 ACBD5 ACBD6 ACCS ACKR5 ACLY ACMSD ACO1 ACOT12 ACOX2 ACP1 ACP6 ACSL1 ACSL4 ACSL6 ACSM1 ACSM2A ACSM2B ACSM3 ACSM5 ACTG2 ACTN2 ACY3 ADAM15 ADAM9 ADAMTS1 ADAMTS13 ADAMTS17 ADAMTS2 ADAMTSL2 ADAMTSL3 ADCY1 ADGRA3 ADGRD1 ADGRG1 ADGRG6 ADGRG7 ADH1A ADH1B ADH1C ADH4 ADH6 ADHFE1 ADIPOR1 ADK ADM ADM2 ADRA1A ADRA1B ADSL AEBP1 AFM AFP AGAP2 AGBL3 AGBL5 AGL AGMO AGO4 AGPAT2 AGXT AGXT2 AIDA AIF1L AKAP12 AKNA AKR1B10 AKR1B15 AKR1C2 AKR1D1 AKR7A3 ALAS1 ALB ALCAM ALDH1A3 ALDH1B1 ALDH2 ALDH6A1 ALDH8A1 ALDOA ALDOB ALOX5 ALPK3 ALPL ALYREF AMBP AMDHD1 AMN1 AMOTL1 AMOTL2 AMY2B ANAPC1 ANAPC11 ANAPC5 ANG ANGEL2 ANGPTL1 ANGPTL3 ANGPTL4 ANGPTL6 ANGPTL8 ANK3 ANKRD24 ANKRD27 ANLN ANO1 ANP32E ANXA10 ANXA2 AOAH AOX1 AP1M2 AP1S1 AP3S1 AP4M1 APBA1 APOA1 APOA2 APOA4 APOA5 APOBEC3C APOBEC3F APOC3 APOF APOH APOL1 AQP3 AQP7 AR ARFGEF3 ARG1 ARG2 ARHGAP10 ARHGAP11A ARHGAP15 ARHGAP24 ARHGAP25 ARHGAP9 ARHGEF16 ARHGEF26 ARHGEF28 ARID3A ARK2C ARL2 ARL4A ARL5A ARMC1 ARMC5 ARMCX3 ARPC5 ARPP19 ARRDC4 ART1 ART4 ASAH2 ASAH2B ASAP2 ASB13 ASPA ASPDH ASPG ASPM ASPSCR1 ASRGL1 ASS1 ATAD2 ATAT1 ATF2 ATF3 ATF5 ATG10 ATG16L2 ATG2A ATOH8 ATOSA ATOX1 ATP11C ATP1B3 ATP5MC1 ATP5MF ATP5MF-PTCD1 ATP6V0E2 ATP6V1F ATP8B1 ATRNL1 AURKA AUTS2 AVIL AVPR1A AXIN2 AXL AZGP1 AZIN1 B3GALNT2 B3GNT3 B3GNT5 B4GALT3 B9D1 BAAT BACH2 BAG2 BAK1 BAMBI BARD1 BBOF1 BBOX1 BCAM BCAP31 BCAT1 BCHE BCKDHB BCL2 BCL2L10 BCL3 BCL6B BCL9 BCO2 BDH2 BEND3 BEX3 BEX4 BGN BIN2 BIRC3 BIRC5 BKGD BLOC1S2 BLOC1S5 BMP4 BMP8B BMPER BOK BOLA2 BOLA2B BOLA3 BORA BORCS7 BPGM BRCA1 BRI3 BRIP1 BTG2 BTG3 BUB1 BUB1B C10orf88 C11orf96 C12orf76 C15orf61 C16orf90 C17orf58 C1QA C1QB C1QC C1QTNF1 C1R C1RL C1S C1orf198 C1orf35 C1orf53 C3 C4A C4B C4BPA C5 C5orf22 C6 C7 C8A C8B C8orf33 C9 C9orf40 CA12 CA13 CA2 CA5A CACYBP CAD CALHM6 CAND2 CANT1 CAP2 CAPG CAPN3 CASD1 CASTOR2 CAT CAV1 CBLL1 CBR3 CBR4 CBS CBX7 CCBE1 CCDC138 CCDC157 CCDC170 CCDC3 CCDC34 CCDC43 CCDC71L CCDC86 CCL14 CCL15 CCL18 CCL19 CCL2 CCL20 CCL21 CCL3 CCL4 CCL4L2 CCN1 CCNA2 CCNB1 CCNB2 CCNF CCNJ CCR2 CCSAP CCT3 CCT6A CCT6B CD109 CD14 CD163 CD180 CD1D CD209 CD24 CD300A CD33 CD34 CD36 CD38 CD4 CD46 CD5L CD69 CD82 CDA CDC20 CDC42SE2 CDC6 CDC7 CDCA3 CDCA4 CDCA8 CDH13 CDH19 CDH23 CDHR2 CDK1 CDK4 CDK7 CDKN1A CDKN2C CDKN3 CDT1 CEMIP CENPE CENPF CENPH CENPL CENPP CENPQ CENPU CENPV CENPW CENPX CES2 CES3 CES4A CETP CFAP69 CFB CFD CFH CFHR3 CFHR4 CFI CFP CHAF1B CHCHD7 CHD1L CHD3 CHEK1 CHI3L1 CHIC2 CHKA CHML CHRD CHRNB1 CHST4 CHST7 CHST9 CHUK CIART CIDEB CILK1 CILP CIP2A CKAP2 CKAP4 CKB CKLF CKLF-CMTM1 CKS1B CKS2 CLASRP CLDN12 CLDN15 CLDN4 CLEC12A CLEC1B CLEC3B CLEC4G CLEC4M CLGN CLIC1 CLN3 CLN8 CLRN3 CLSPN CLSTN2 CLTRN CLU CMSS1 CNDP1 CNIH4 CNKSR3 CNOT11 CNTD1 CNTN4 COA6 COG2 COL15A1 COL16A1 COL4A4 COL4A5 COL5A2 COLEC10 COLEC11 COLEC12 COMMD2 COMMD6 COMMD8 COP1 COPG2 COPS9 COX11 COX20 CP CPD CPE CPEB3 CPED1 CPS1 CPSF4 CPT2 CPTP CPXM2 CR1 CREB3L3 CRHBP CRIP3 CRISPLD2 CRP CRYBG1 CSAD CSF1R CSF3R CSPG4 CSRNP1 CSTB CTC1 CTH CTIF CTNNA3 CTSO CTTNBP2 CUX2 CXCL1 CXCL10 CXCL12 CXCL14 CXCL2 CXCL3 CXCR4 CXCR6 CXXC4 CYB5R1 CYFIP2 CYP17A1 CYP1A1 CYP1A2 CYP21A2 CYP2A13 CYP2A6 CYP2A7 CYP2B6 CYP2C18 CYP2C19 CYP2C8 CYP2C9 CYP2D6 CYP2E1 CYP2J2 CYP39A1 CYP3A4 CYP3A43 CYP3A5 CYP3A7 CYP3A7-CYP3A51P CYP4A11 CYP4A22 CYP4F12 CYP4F2 CYP7B1 CYP8B1 CYRIB CYSTM1 CYTIP DAP3 DARS2 DBF4 DBH DBT DCAF11 DCAF13 DCDC2 DCHS1 DCLK1 DCN DCTPP1 DCUN1D3 DCXR DDIT4 DDX39A DDX3Y DDX59 DECR1 DENND10 DEPDC7 DEPP1 DESI2 DET1 DHODH DHRS1 DHRS2 DIPK2B DKK3 DLEC1 DLG4 DLGAP5 DLK1 DLL1 DLL4 DMD DMGDH DMRTA1 DMTN DNA2 DNAH14 DNAH6 DNAJA4 DNAJC10 DNAJC6 DNAJC9 DNASE1L3 DOCK10 DONSON DPCD DPH3 DPP8 DPT DPYD DSEL DSG2 DTL DTNA DTYMK DUS4L DUSP1 DUSP12 DUSP22 DUSP5 DUT DYNLT3 DYRK2 E2F3 ECHDC2 ECHS1 ECM1 ECT2 EDEM3 EEF1AKMT4 EEF1AKMT4-ECE2 EEF1E1 EEIG1 EFCAB13 EFHD1 EFNA4 EGFLAM EGR1 EGR2 EGR3 EHBP1 EHD3 EHHADH EHMT2 EIF2D EIF2S3 EIF3E EIF4E3 EIF4EBP3 ELK4 ELOC ELOVL2 ELP1 EMILIN1 ENAH ENG ENO3 ENPEP ENPP3 ENTPD4 ENTPD8 EPB41L4A EPCAM EPDR1 EPHA2 EPHB2 EPHX2 EPOR EPPK1 ERCC8 ERMP1 ERN1 ERRFI1 ESCO1 ESCO2 ESM1 ESPL1 ESPN ESR1 ESRP2 ETFDH ETNK2 ETNPPL ETS2 EVI2B EVL EXO1 EXOC3L4 EXOSC1 EXOSC4 EZH2 F11 F12 F13B F2 F8 F9 FAAH FAAH2 FABP4 FABP5 FADS1 FADS2 FAH FAHD2A FAIM FAM110A FAM110C FAM111B FAM13A FAM13C FAM149A FAM149B1 FAM169A FAM180A FAM193B FAM199X FAM20C FAM216A FAM220A FAM222A FAM228B FAM229B FAM3B FANCB FANCD2 FANCI FASN FAT1 FAT4 FBL FBLIM1 FBLN1 FBLN5 FBP1 FBXO32 FBXO45 FCGBP FCGR2A FCGR2B FCGR3B FCN1 FCN2 FCN3 FDPS FEN1 FERMT2 FETUB FEZ1 FGA FGB FGD2 FGD3 FGF2 FGFR1 FGG FGGY FGL1 FGL2 FHL1 FHL2 FIBP FIGNL1 FIRRM FITM1 FKBP1B FKTN FLAD1 FLNC FLRT2 FLVCR1 FLYWCH2 FMO2 FMO3 FNDC4 FNDC5 FNIP2 FOLH1 FOLR2 FOS FOSB FOXM1 FOXO1 FPR1 FRAS1 FREM2 FRMD4B FRZB FSAF1 FSD2 FTCD FXYD1 FXYD6 FYN FZD7 FZD8 G6PC1 G6PD GABARAPL1 GABRB3 GADD45B GADD45G GAL3ST1 GAREM1 GAS2L3 GAS6 GASK1A GATA6 GBA1 GBA3 GBP7 GC GCDH GCGR GCH1 GCKR GCNT4 GDAP1 GDF2 GDF9 GEMIN7 GFOD2 GFRA2 GGPS1 GGT5 GHR GIMAP1-GIMAP5 GIMAP5 GIMAP7 GIMAP8 GINS1 GINS3 GINS4 GIPC1 GJA5 GJB2 GK GK3 GLA GLCE GLDC GLI4 GLMP GLS2 GLUL GLYAT GLYATL1 GMFB GMNC GMNN GMPR GNA14 GNAL GNAO1 GNE GNG10 GNG7 GNMT GNPAT GOLM1 GOLPH3L GOLT1B GORAB GOT1 GPAM GPAT3 GPATCH4 GPC1 GPC3 GPC5 GPD1 GPHN GPHRA GPLD1 GPM6A GPR146 GPR153 GPR180 GPR65 GPX7 GRAMD1C GREB1 GREB1L GREM2 GRHPR GRID2 GRPEL2 GSPT2 GSTA1 GSTA4 GSTM1 GSTM2 GSTM5 GSTO2 GSTZ1 GTF3C6 GYS2 GZMK H1-2 H1-5 H2AC11 H2AC12 H2AC13 H2AC14 H2AC15 H2AC16 H2AC17 H2AC18 H2AC19 H2AC20 H2AC21 H2AC4 H2AC6 H2AC7 H2AC8 H2AX H2AZ1 H2BC10 H2BC11 H2BC12 H2BC12L H2BC13 H2BC14 H2BC15 H2BC17 H2BC18 H2BC21 H2BC26 H2BC3 H2BC4 H2BC5 H2BC6 H2BC7 H2BC8 H2BC9 H3-7 H3C1 H3C10 H3C11 H3C13 H3C14 H3C15 H3C2 H3C3 H3C4 H3C7 H3C8 H4C1 H4C11 H4C12 H4C14 H4C15 H4C2 H4C3 H4C4 H4C6 H4C8 H4C9 H6PD HAAO HABP2 HABP4 HAL HAMP HAO1 HAO2 HAUS6 HAX1 HBA1 HBA2 HBB HBD HBEGF HCLS1 HCN1 HDAC11 HDAC4 HDAC6 HDAC9 HDGFL3 HEATR1 HECTD2 HECTD4 HELLS HEPH HERC5 HES1 HES7 HGF HGFAC HHIP HIC1 HID1 HILPDA HIVEP3 HK3 HKDC1 HLX HMCN2 HMGA1 HMGB2 HMGCR HMGCS2 HMGN1 HMGN4 HMMR HMOX1 HNRNPA1 HOGA1 HOMER2 HOMEZ HOXA2 HOXB3 HP HPR HPS5 HPX HRG HSD17B13 HSD17B6 HSP90AB1 HSPB1 HSPB6 HSPB8 HYAL3 IARS1 ID1 ID2 IDI1 IER2 IFI30 IFT52 IFT56 IFT80 IGF1 IGF2 IGF2BP1 IGF2BP2 IGF2BP3 IGFALS IGFBP3 IGFBP4 IGLL5 IGSF3 IGSF9 IKZF1 IKZF3 IL10RA IL18R1 IL1R2 IL22RA1 IL2RB IL33 ILF2 IMPDH2 INAFM1 INHBB INHBC INHBE INMT INPP5B INS-IGF2 INTS7 IPO11 IQGAP3 IRF7 IRF8 ISCA1 ISLR ISM1 ITGA2 ITGA6 ITGA9 ITGAD ITGAE ITGB1BP1 ITGB8 ITIH1 ITIH4 ITPRIP IVD IYD JAG2 JCAD JCHAIN JDP2 JPT1 JUN JUNB JUND KAZN KBTBD11 KCND3 KCNJ5 KCNJ8 KCNK1 KCNK5 KCNN2 KCNN3 KCTD12 KCTD6 KDELR3 KDM4B KDM5D KDM6B KDM8 KHDC4 KHK KIAA0040 KIAA0825 KIAA1217 KIF11 KIF14 KIF18A KIF20A KIF20B KIF23 KIF26B KIF2C KIF4A KIFC1 KITLG KLF10 KLF11 KLHDC9 KLHL12 KLHL6 KLKB1 KLRD1 KMO KNL1 KNTC1 KPNA2 KRAS KRT19 KRT7 KRTCAP2 KRTCAP3 KYNU L3MBTL3 LAD1 LAG3 LAGE3 LAMA2 LAMA3 LAMA4 LAMC1 LAMC3 LAMTOR2 LANCL1 LAP3 LAPTM4B LATS2 LBP LBR LCAT LCN2 LCP2 LDHA LDHD LECT2 LEF1 LGALS4 LGR5 LIFR LILRB1 LILRB2 LILRB5 LIMCH1 LIMS2 LIN9 LIPG LMNB1 LMNTD2 LMOD1 LOC102724334 LOC102724428 LOC102724560 LOC112694756 LOC728743 LONP2 LONRF1 LONRF2 LOX LOXL2 LOXL4 LPA LPCAT2 LPGAT1 LPIN2 LPIN3 LPL LRAT LRG1 LRR1 LRRC1 LRRC3 LRRC45 LRRK1 LRRK2 LSM1 LSM2 LSM4 LTAP1 LTB4R2 LTBP4 LY6E LYAR LYNX1 LYRM4 LYVE1 LYZ MACROH2A2 MAD2L1 MAF MAFB MAFF MAFG MAGED4 MAGEH1 MAGI2 MAL2 MAMDC4 MAN1C1 MANF MAP2 MAP3K4 MAP3K7CL MAP4K4 MAP7D3 MAPK13 MAPK6 MAPT MARCO MARS2 MASP1 MAT1A MBL2 MBNL3 MCAM MCC MCM2 MCM3 MCM4 MCM5 MCM6 MCM7 MCM8 MDK MDN1 ME1 MEA1 MECOM MED20 MELK METTL18 METTL23 METTL5 MFAP3L MFAP4 MFSD2A MFSD6 MGAT4A MGLL MICA MICB MID1 MID1IP1 MIDEAS MIF MIS18A MKI67 MLYCD MMAA MMD MME MMP11 MMP9 MMRN1 MMS22L MMUT MNT MOGAT2 MORN2 MPC1 MPC2 MPEG1 MPP1 MPP7 MPV17 MPV17L2 MPZL1 MRAS MRC1 MRC2 MRGPRF MRNIP MRO MRPL10 MRPL13 MRPL14 MRPL33 MRPL50 MRPL55 MRPL9 MRPS10 MRPS12 MRPS14 MRPS21 MRPS23 MRS2 MS4A6A MS4A6E MSANTD3 MSH2 MSRA MST1 MSTO1 MT1A MT1B MT1E MT1F MT1G MT1H MT1HL1 MT1M MT1X MT2A MTARC2 MTBP MTHFD1 MTHFD1L MTIF2 MTMR11 MTPN MTTP MTX3 MUC13 MUC5B MUC6 MXD3 MXRA5 MYCBP MYLK MYO10 MYO1F MYO5C MYO7A MYO7B MZB1 MZT1 N4BP2L1 NAA10 NAAA NAALADL2 NAB2 NABP2 NACA NAMPT NANOS1 NAT1 NAT2 NAV2 NAV3 NAXE NBDY NCAPD2 NCAPG NCAPG2 NCAPH NCBP2 NCBP2AS2 NCF1 NCSTN NDC80 NDEL1 NDRG2 NDUFB9 NEB NECAB3 NEFL NEK2 NEK4 NELFE NEU1 NEURL1 NEURL1B NFAM1 NFASC NFIC NFIL3 NFKBIZ NGFR NHP2 NHSL2 NICOL1 NIFK NKD1 NKX2-3 NLGN4Y NLRC4 NLRP3 NLRP6 NME1 NME1-NME2 NME2 NME6 NME7 NNMT NOCT NOP10 NOP9 NOTCH3 NOTUM NPC1 NPM1 NPM3 NPNT NPY1R NQO1 NR0B2 NR1I2 NR1I3 NR2C2AP NR3C2 NR4A1 NR4A2 NR4A3 NRAS NREP NRG1 NRM NRSN2 NSA2 NSL1 NSUN6 NT5C3A NT5DC2 NTAN1 NTAQ1 NTN1 NTN4 NUDT1 NUDT2 NUF2 NUGGC NUP155 NUSAP1 NVL NXT1 NXT2 OAF OAZ3 OBSL1 ODC1 OGDHL OIT3 OLFM1 OLFML2A OLFML3 ONECUT2 OPN3 ORM1 ORM2 ORMDL2 OSBPL3 OTUB2 OTUD1 OTUD6B OXLD1 P2RX4 P2RY13 P2RY8 P3H2 P4HA2 PAFAH1B3 PAIP2B PAK1IP1 PALM2AKAP2 PALM3 PALS2 PAMR1 PANK1 PAQR8 PAQR9 PARP12 PARS2 PBK PBLD PC PCDH17 PCDH9 PCDHGA2 PCED1A PCK1 PCK2 PCLAF PCNA PCNP PCOLCE2 PCSK6 PDCD2L PDE2A PDE4B PDE7B PDE9A PDGFRA PDK4 PDLIM2 PDLIM3 PDLIM5 PDS5A PEA15 PEAR1 PEG10 PEG3 PELI2 PER1 PEX11G PFDN2 PFDN4 PFDN6 PFKFB1 PFKFB2 PFKFB3 PGAP4 PGBD1 PGLYRP2 PGM1 PGM5 PGP PHF10 PHGDH PHKA1 PHLDB2 PHPT1 PHYHD1 PHYHIPL PHYKPL PIGA PIGC PIGM PIGS PIGZ PIK3C2G PIK3CD PIK3R2 PIK3R5 PINK1 PIP5K1A PIPOX PIR PKHD1L1 PLA2G2A PLAAT3 PLAC8 PLAGL1 PLAUR PLCB1 PLCB2 PLCE1 PLCXD3 PLEKHA4 PLEKHA8 PLEKHH1 PLG PLGLB1 PLGLB2 PLIN2 PLIN5 PLK1 PLP2 PLPP2 PLPP3 PLPPR1 PLVAP PLXDC1 PLXDC2 PLXNC1 PM20D2 PMEL PNMA1 PNPLA3 PNPLA7 PODN PODXL POGK POGLUT2 POLE2 POLR1C POLR1D POLR1E POLR1H POLR2H POLR2K POLR3F POLR3GL POLR3K PON1 PON2 PON3 POU3F3 PPARG PPAT PPFIBP2 PPIL1 PPM1K PPOX PPP1R15A PPP1R1A PPP1R2B PPP1R3B PPP1R9A PPP2R5A PRC1 PRCC PRDM1 PRDM12 PRELID3B PRELP PRG4 PRICKLE1 PRIM2 PRKAA2 PRKAB2 PRKACG PRKAG2 PRKCB PRKCI PRLR PRNP PRODH PROM1 PROS1 PROZ PRR11 PRRG4 PRUNE1 PRXL2B PSAT1 PSD3 PSD4 PSMD10 PSMD4 PSMG3 PSMG4 PSPH PTBP3 PTGIS PTGS2 PTH1R PTK7 PTMS PTP4A3 PTPN13 PTPN22 PTPRB PTPRD PTPRH PTPRS PTTG1 PUS7 PUS7L PVRIG PYCR1 PYGO2 PYROXD2 PZP QDPR QPCT QSER1 R3HDM1 RAB10 RAB11FIP2 RAB11FIP4 RAB17 RAB34 RAB3B RAB3D RAB4A RABIF RAC3 RACGAP1 RAD18 RAD21 RAMAC RAMP3 RAN RANBP10 RANBP3L RAP1GAP RAP2A RASD1 RASEF RASGEF1B RASGRF2 RASGRP2 RASGRP4 RASL11A RASSF5 RBM3 RBM34 RBM43 RBMS3 RBP5 RBP7 RCAN1 RCCD1 RCL1 RCN2 RCOR3 RDH16 RDH5 RECQL4 RENBP REPS1 REPS2 RETREG1 REXO5 RFC3 RFC4 RFX5 RFXANK RGL1 RGL3 RGN RGS1 RGS2 RGS5 RHBDF2 RHBG RHNO1 RHOB RHOBTB1 RIDA RILPL1 RILPL2 RIMOC1 RIMS4 RIN3 RIOK1 RIPK2 RIPOR2 RMI2 RNASE4 RNASEH2A RND1 RND3 RNF125 RNF135 RNF144A RNF152 RNF166 RNF180 RNF2 RNF43 RNF7 RNF8 ROBO1 RPIA RPL10A RPL10L RPL12 RPL13A RPL14 RPL17 RPL18 RPL18A RPL19 RPL22 RPL22L1 RPL23 RPL23A RPL27 RPL27A RPL28 RPL29 RPL30 RPL31 RPL32 RPL34 RPL35 RPL35A RPL36 RPL36A RPL37 RPL37A RPL38 RPL39 RPL39L RPL41 RPL6 RPL7 RPL7A RPL8 RPLP0 RPLP1 RPP21 RPP40 RPRD1A RPS10 RPS10-NUDT3 RPS11 RPS12 RPS13 RPS14 RPS15A RPS16 RPS17 RPS18 RPS19 RPS2 RPS20 RPS21 RPS23 RPS24 RPS27 RPS5 RPS6KA3 RPS6KC1 RPS7 RPS8 RPSA RPSA2 RRAGD RRM2 RRP15 RRP9 RRS1 RTL5 RUMY4 RXRA S100A10 S100A14 S100A8 S100A9 S100P SAA1 SAA2 SAA2-SAA4 SAA4 SAC3D1 SACK1D SAE1 SAMD4A SAMD5 SAMSN1 SAMTOR SANBR SARDH SASS6 SATB1 SC5D SCAMP3 SCARA3 SCD SCD5 SCIMP SCML2 SCN1B SCN7A SCP2 SDC3 SDS SEC11A SEC11C SEC14L4 SEC24B SELENOO SELP SEMA3F SEMA4A SEMA5A SEMA6D SEMA7A SEPTIN1 SERF1A SERF1B SERPINA1 SERPINA11 SERPINA2 SERPINA3 SERPINA4 SERPINA6 SERPINB8 SERPINC1 SERPINE2 SERPINF2 SERPING1 SERPINH1 SERPINI1 SERTAD1 SESN1 SETBP1 SF3B4 SF3B6 SFN SFR1 SFRP5 SFXN5 SGCE SGK1 SGO2 SHBG SHC2 SHFL SHISA4 SHPK SHROOM2 SIGIRR SIGLEC1 SIGLEC10 SIGLEC11 SIGLEC14 SIGLEC16 SIGLEC5 SIGLEC7 SIGLEC9 SIK1 SIMC1 SINHCAF SIRT7 SKAP1 SKP2 SLA SLAIN1 SLAMF6 SLC10A1 SLC13A5 SLC16A10 SLC16A11 SLC16A2 SLC18B1 SLC19A3 SLC1A1 SLC1A4 SLC22A1 SLC22A10 SLC22A5 SLC22A7 SLC25A15 SLC25A18 SLC25A20 SLC25A25 SLC25A39 SLC25A40 SLC25A47 SLC26A2 SLC26A6 SLC27A1 SLC27A2 SLC27A5 SLC28A1 SLC29A1 SLC2A10 SLC30A4 SLC30A6 SLC35B1 SLC35B3 SLC35D2 SLC35G2 SLC37A4 SLC38A2 SLC38A4 SLC38A6 SLC39A1 SLC39A10 SLC39A14 SLC39A4 SLC39A5 SLC3A1 SLC41A2 SLC41A3 SLC43A3 SLC45A4 SLC46A3 SLC4A4 SLC50A1 SLC5A1 SLC66A2 SLC6A11 SLC6A19 SLC7A1 SLC7A2 SLC7A6 SLC8A1 SLC9A9 SLC9D1 SLCO1B3 SLCO1B3-SLCO1B7 SLCO2A1 SLCO2B1 SLCO4C1 SLF2 SMAD6 SMC4 SMIM14 SMIM24 SMIM29 SMYD2 SMYD3 SNCG SNORC SNRPA1 SNRPB SNRPC SNRPD1 SNRPD2 SNRPE SNRPN SNURF SOAT2 SOCS2 SOCS3 SOCS4 SORCS2 SORL1 SORT1 SOWAHA SOWAHB SOX12 SOX5 SOX6 SOX9 SP5 SPAG5 SPARCL1 SPART SPATA18 SPC24 SPDL1 SPIC SPIN4 SPINDOC SPINK1 SPINT1 SPINT2 SPIRE1 SPNS2 SPON1 SPON2 SPP1 SPP2 SPRTN SPRYD4 SPSB2 SPTBN2 SPTSSA SQLE SQSTM1 SRC SRD5A1 SRD5A2 SREK1IP1 SRGN SRI SRP9 SRPK1 SRPX SRPX2 SRXN1 SSC5D SSR2 SSTR2 ST14 ST6GAL1 ST6GALNAC6 STAB1 STAB2 STAMBPL1 STARD5 STARD7 STC1 STEAP1 STEAP1B STEAP2 STEAP3 STEAP4 STIL STK24 STK39 STMN1 STMP1 STON1 STRBP STS STX11 STXBP4 STXBP6 STYXL1 SUCLG2 SUCO SULF2 SULT1A1 SULT1C2 SULT1E1 SULT2A1 SUMO2 SUN2 SUSD1 SUV39H2 SVBP SVEP1 SYCP3 SYDE2 SYNE1 SYNPO SYT7 SYTL4 SYTL5 TACC3 TAF1A TAF1C TAF1D TAF9 TAGAP TAGLN2 TAMALIN TANGO6 TARBP1 TAT TATDN1 TBC1D2B TBC1D30 TBC1D31 TBCE TBX15 TCEAL1 TCEAL8 TCEAL9 TCF19 TCF21 TCIM TDO2 TDRKH TEF TEK TENM2 TENT4A TENT5C TET1 TF TFPI2 TFR2 TFRC TGDS TGFB2 TGFBR3 TGIF2-RAB5IF TGM2 THAP2 THBD THBS4 THEM4 THEMIS2 THOC7 THSD4 THUMPD2 THY1 TIGD2 TIMCC TIMD4 TIMM17A TIMM9 TK1 TKT TLCD1 TLCD4 TLCD4-RWDD3 TLE2 TLR2 TLR4 TM4SF1 TM4SF5 TMA7 TMC8 TMCO1 TMED3 TMEM101 TMEM106A TMEM106C TMEM107 TMEM126B TMEM132A TMEM147 TMEM14B TMEM14C TMEM150B TMEM154 TMEM167A TMEM170B TMEM183A TMEM209 TMEM220 TMEM237 TMEM25 TMEM258 TMEM267 TMEM38B TMEM45A TMEM64 TMEM68 TMEM82 TMEM97 TMPRSS2 TMT1A TNFRSF10C TNFRSF19 TNFSF4 TNIK TNPO2 TNS2 TNXB TOB1 TOMM20 TOMM40 TOMM5 TOMM6 TONSL TOP2A TOPBP1 TOR3A TOX3 TP53I3 TPK1 TPRKB TPRN TPX2 TRABD2B TRAF5 TRANK1 TRIB1 TRIM15 TRIM16 TRIM22 TRIM47 TRIM5 TRIM6 TRMT112 TRMT9B TRNP1 TRPV4 TSEN15 TSN TSPAN12 TSPAN5 TSPAN8 TSPYL5 TTBK1 TTC13 TTC32 TTC36 TTC38 TTC39B TTC9 TTK TTLL4 TTR TUBA1B TUBA4A TUBA4B TUBA8 TUBB2A TUBB2B TUBB3 TUBB4A TUBE1 TUBG1 TUFT1 TUSC2 TWNK TXN TXNL4A TXNRD1 TYMS TZMP1 UAP1 UBA52 UBD UBE2A UBE2C UBE2Q2 UBE2S UBE2T UCK2 UGP2 UGT2B10 UGT2B15 UGT2B17 UGT2B28 UGT2B7 UHMK1 UHRF1 UNC13D UNC5C UPB1 UPP2 UQCC2 UQCC4 UQCC5 UQCC6 UQCRH UQCRHL UQCRQ URB2 UROC1 USH2A USP2 USP27X USP39 USP43 USP9Y UTY UXS1 VAMP4 VAT1 VIL1 VIPR1 VMA21 VNN1 VPS33A VPS37B VPS54 VPS72 VRK1 VSIG4 VSTM4 VTN WASF3 WDCP WDHD1 WDR72 WDR74 WDR76 WFS1 XDH XPO5 XPOT XPR1 XTBD1 YOD1 YWHAH ZBED11 ZBED8 ZBTB16 ZBTB25 ZBTB41 ZBTB47 ZBTB9 ZC2HC1A ZC3H12A ZC3H3 ZC3H4 ZC3H8 ZEB2 ZFAND1 ZFP1 ZFP36 ZFPM2 ZFYVE28 ZG16 ZGPAT ZHX3 ZIC2 ZKSCAN3 ZKSCAN4 ZNF107 ZNF124 ZNF133 ZNF138 ZNF174 ZNF189 ZNF232 ZNF28 ZNF280C ZNF320 ZNF322 ZNF358 ZNF385B ZNF395 ZNF462 ZNF468 ZNF493 ZNF502 ZNF525 ZNF544 ZNF568 ZNF57 ZNF581 ZNF607 ZNF675 ZNF678 ZNF701 ZNF706 ZNF738 ZNF792 ZNF83 ZNF91 ZNF92 ZNRF3 ZSCAN31 ZSWIM5 ZWILCH ZWINT

Column: mmc4.xlsx-GSE14520-Gene_Symbol
Genes (1214): A2M AACS AADAC AASS ABAT ABCA6 ABCA8 ABCB11 ABCB4 ABCF2 ABCG2 ABCG5 ABHD2 ABHD6 ACAA1 ACAA2 ACACA ACACB ACADL ACADM ACADS ACADSB ACAT1 ACBD3 ACBD4 ACKR3 ACLY ACOX1 ACOX2 ACSL1 ACSL4 ACSL5 ACSM3 ACSM5 ACTL6A ACTN4 ACTR2 ADAM9 ADCY1 ADGRA3 ADGRG6 ADH1A ADH1B ADH1C ADH6 ADI1 ADIRF ADK ADRA1A ADSL AFM AFP AGFG1 AGL AGMAT AGR2 AGRN AGTR1 AGXT AHSG AKR1B10 AKR1C3 AKR1C4 AKR1D1 AKR7A3 ALAD ALAS1 ALB ALDH1B1 ALDH1L1 ALDH2 ALDH3A2 ALDH4A1 ALDH5A1 ALDH6A1 ALDH7A1 ALDH8A1 ALDOA ALDOB AMMECR1 ANG ANGPTL3 ANK3 ANKRD27 ANO1 ANP32E ANXA10 ANXA2 AOX1 APCS APOA1 APOBEC3B APOC3 APOF APOL1 APOLD1 AQP9 AR ARG1 ARHGEF2 ARID1A ARID4B ARL6IP1 ARMC1 ASAP1 ASGR1 ASGR2 ASL ASNS ASPA ASPH ASPM ASPN ASS1 ATAD2 ATF3 ATF5 ATP1A1 ATP1B3 ATP2A2 ATP6V1C1 ATR AURKA AUTS2 AVPI1 AZGP1 AZIN1 B4GALT5 BAAT BAG2 BARD1 BBLN BBOX1 BCAM BCHE BCKDHB BDH1 BDH2 BHMT BHMT2 BICC1 BIRC5 BMP2 BSG BST2 BTBD3 BTG3 BUB1 BUB1B C11orf71 C1R C1RL C1S C4BPA C6 C7 C8A C8B C8orf33 C9 CA12 CA2 CA5A CACYBP CALR CALU CAMSAP2 CAP2 CAPG CAPN2 CAPN3 CAPRIN1 CARM1 CAT CBR4 CBS CBX1 CCDC69 CCL16 CCL19 CCL20 CCN1 CCNB1 CCNB2 CCNE1 CCNE2 CCT5 CCT6A CD14 CD163 CD1D CD24 CD58 CD5L CD81 CDA CDC14B CDC20 CDC25B CDC37L1 CDC7 CDHR2 CDHR5 CDK1 CDK4 CDKN2A CDKN2C CDKN3 CDO1 CEBPG CENPE CENPF CENPM CENPU CES2 CETP CFB CFH CFHR2 CFHR4 CFHR5 CFI CFP CHD1L CHD7 CHI3L1 CIDEB CISH CKAP2 CKAP4 CKS1B CKS2 CLEC1B CLEC4M CLGN CLIC1 CLTA CLU CNIH4 CNOT3 CNOT6 CNPY2 COBLL1 COCH COG2 COL15A1 COL1A1 COL1A2 COL2A1 COL4A1 COL4A2 COL5A2 COLEC11 COMT COPE CORO1B CP CPB2 CPD CPEB3 CPN1 CPN2 CPS1 CPSF6 CPT2 CRHBP CRYL1 CRYM CS CSAD CSE1L CSNK1D CSTA CSTB CTBS CTH CTNNA1 CTSA CTSB CTSO CUX2 CXCL12 CXCL14 CXCL2 CYB5A CYFIP2 CYP1A1 CYP1A2 CYP26A1 CYP27A1 CYP2A6 CYP2A7 CYP2B6 CYP2C18 CYP2C19 CYP2C8 CYP2C9 CYP2E1 CYP2J2 CYP39A1 CYP3A4 CYP3A43 CYP3A5 CYP3A7-CYP3A51P CYP4A11 CYP4F2 CYP4F3 DAO DBF4 DBH DBN1 DCAF11 DCK DCN DCXR DDAH2 DDX39A DDX41 DEFB1 DEGS1 DESI2 DHCR7 DHODH DHRS1 DHTKD1 DIO1 DKK1 DLC1 DLG5 DLGAP5 DLK1 DMD DNAJC12 DNAJC2 DNAJC6 DNAJC9 DNASE1L3 DNMT1 DONSON DPT DPYS DTL DUSP1 DUSP10 DUSP12 DUSP9 DVL3 DYNC1H1 DYNLRB1 E2F3 ECHDC2 ECHDC3 ECHS1 ECM1 ECM2 ECT2 EDNRB EEF1E1 EFHD1 EGR1 EGR2 EHD3 EHD4 EHHADH EHMT2 EIF5 EIF5A ELF3 ELOVL2 ENAH ENO3 ENPEP ENPP1 ENPP2 EPB41L4B EPCAM EPHX2 EPRS1 EPS8L3 ERGIC2 ERLIN1 ESR1 ETFDH ETNK2 ETNPPL ETS2 EXPH5 EZH2 F11 F12 F13B F2 F7 F8 F9 FABP1 FABP5 FADS2 FAH FAHD2A FAIM FAM13A FAM149A FAM222B FAM50A FAS FASN FAT1 FAXDC2 FBLN5 FBP1 FBXO17 FBXO21 FCGR2B FCN2 FCN3 FDPS FEN1 FERMT2 FETUB FGA FGB FGF21 FGFR4 FLAD1 FMO1 FMO2 FMO3 FMO4 FN1 FNBP1L FOS FOSB FOXM1 FOXO1 FST FTCD FXN FXYD1 FYN G0S2 G6PC1 G6PD GABARAPL1 GADD45A GADD45B GADD45G GAL3ST1 GAMT GAS2 GATAD1 GBA3 GBP1 GBP2 GCDH GCGR GCH1 GCKR GCLC GDF15 GET3 GGT5 GHR GINS1 GK GLA GLDC GLRX GLS GLS2 GLUD1 GLUD2 GLYAT GMFB GMNN GNB1 GNE GNMT GNPAT GOLM1 GOLPH3L GOLT1B GORASP2 GOT1 GOT2 GPC3 GPD1 GPHN GPLD1 GPM6A GPT GPX7 GRAMD1C GREM2 GRHPR GRN GSTA1 GSTM1 GSTZ1 GTPBP2 GTPBP4 GTSE1 GYG1 GYS2 H2AX H2AZ1 HAAO HABP2 HADH HAGH HAL HAMP HAO1 HAO2 HBB HEATR1 HEY1 HGD HGF HGFAC HGS HIBCH HIC2 HJURP HLF HLTF HMGA1 HMGB2 HMGCL HMGCS2 HMGN4 HMGXB4 HMMR HNRNPUL1 HOMER1 HP HPD HPGD HPR HPX HRAS HRG HS2ST1 HSD11B1 HSD17B2 HSD17B6 HSP90AB1 HSPA14 HSPA4 HSPB1 HYAL1 IARS1 ID1 ID2 IDUA IER2 IER5 IFIT1 IGF1 IGF2BP2 IGF2BP3 IGFALS IGFBP1 IGFBP3 IGFBP4 IGSF3 IL13RA2 IL1RAP ILF2 ILF3 IMPDH2 INAVA INSIG1 INTS8 IPO9 IRAK1 IRF8 ISG20L2 ISOC1 ITGA6 ITGB1BP1 ITGB3BP ITIH1 ITIH4 ITPR2 IVD IVNS1ABP JCHAIN JPT1 JUNB KAT2B KAZN KBTBD11 KCND3 KCNJ8 KCNMA1 KCNN2 KDELR3 KDM8 KHDC4 KHK KIF14 KIF18B KIF20A KIF2C KIF4A KLF12 KLF9 KLHL2 KLKB1 KMO KNG1 KNTC1 KPNA2 KRT23 KYNU LAMB1 LAMC1 LAP3 LAPTM4B LARP1 LBR LCAT LCN2 LECT2 LGALS3 LIME1 LIMK2 LIPC LIPG LMNA LPA LPCAT1 LPGAT1 LRP10 LRRC1 LRRC59 LUM LY6E LYRM1 LYRM4 LYVE1 LYZ MACROD1 MACROH2A1 MACROH2A2 MAD2L1 MAFB MAFF MAGEA6 MAN1C1 MAOA MAPRE1 MARCKS MARCKSL1 MARCO MARK4 MASP1 MASP2 MAT1A MBL2 MCAM MCM2 MCM3 MCM4 MCM5 MCM6 MCM7 MDK MEA1 MECOM MELK MEP1A METTL5 MFAP3L MGMT MID1IP1 MIF MKI67 MKKS MLLT11 MLYCD MMD MME MMP12 MMP9 MMUT MOCOS MORC2 MPC1 MPDZ MPV17 MPZL1 MRC1 MRPL13 MRPL42 MRPL9 MRPS12 MS4A6A MSRA MST1 MT1E MT1F MT1G MT1H MT1HL1 MT1M MT1X MT2A MTARC2 MTDH MTHFD1 MTR MTTP MUC13 MVP MXRA5 MYH4 MYL6B MYLK MYO10 MYO5C MYO6 MYRIP N4BP2L1 NAA35 NAAA NAMPT NAP1L1 NARF NAT1 NAT2 NAV3 NCAPG NCF2 NDC80 NDRG1 NDRG2 NEB NECAB3 NEDD4L NEDD9 NEK2 NEMP1 NEU1 NME1 NMRK1 NOAZFP NOL7 NOTCH3 NPC1 NPM1 NPY1R NQO1 NQO2 NR1I2 NR1I3 NR3C2 NR4A1 NR4A2 NRAS NSD2 NSUN5 NSUN6 NT5DC2 NTAQ1 NUDT3 NUP107 NUP205 NUP37 NUP62 NUSAP1 OAT OGDHL OLA1 OLFML3 ORM1 OTC P2RX4 PA2G4 PABPC1 PAFAH1B3 PAIP2B PALLD PAMR1 PAPSS2 PARP1 PARP12 PBK PBLD PCBD1 PCDH17 PCK1 PCK2 PCLAF PCNA PCOLCE PCOLCE2 PCTP PCYOX1 PDCD2 PDGFC PDGFRA PDK4 PDLIM5 PDZK1IP1 PEA15 PECR PEG10 PEMT PER3 PFDN4 PFKFB1 PGM1 PHLDA1 PHLDA2 PIEZO2 PIGC PIGV PIK3R1 PINK1 PIPOX PKM PKN1 PLA1A PLA2G2A PLAAT3 PLAAT4 PLAC8 PLCB1 PLCG2 PLEKHA1 PLG PLIN1 PLOD3 PLP2 PLPBP PLPP3 PLSCR4 PLVAP PLXNA1 PLXNC1 PNMA1 PNPLA3 PODXL POGK POLD1 POLR2K POLR3C PON1 PON2 PON3 POR PPARD PPARGC1A PPFIBP1 PPP1R1A PPP4R1 PRC1 PRCC PRG4 PRIM1 PRKD2 PRKDC PRMT1 PRODH2 PROS1 PROZ PRRC2A PRRC2C PSAT1 PSD3 PSMC4 PSMD10 PSMD14 PSMD4 PSME3 PSPH PTGIS PTH1R PTPN12 PTPRC PTTG1 PUF60 PUS1 PUS7 PXMP2 PZP QDPR RAB14 RAB17 RAB26 RABIF RACGAP1 RAD21 RAD51AP1 RALA RAN RAP1GAP RAPGEF2 RARRES2 RBBP8 RBCK1 RBL2 RBM12 RBM3 RBM42 RBP1 RBP4 RCAN1 RCL1 RCN2 RDH16 RETREG1 RFC4 RFX5 RFXANK RGN RGS5 RHOB RIDA RNASE4 RNASEH2A RND3 RNF125 RNF187 RO60 ROBO1 RPL38 RPRD2 RPS21 RRAGD RRM2 RRP15 RUNDC3B RUSC1 S100A10 S100A11 S100A6 S100P SAC3D1 SAE1 SAMD4A SARDH SAT1 SATB1 SCAMP3 SCD SCP2 SCRIB SDHB SDS SEC14L2 SELENBP1 SERPINA10 SERPINA4 SERPINA5 SERPINA7 SERPINB1 SERPINC1 SERPINE2 SERPINF2 SERPING1 SERPINI1 SETDB1 SF3A2 SF3B4 SFN SFXN1 SGCE SHBG SHC1 SIGIRR SIK1 SIRT5 SKAP1 SLBP SLC10A1 SLC16A1 SLC16A2 SLC17A1 SLC17A2 SLC17A3 SLC1A1 SLC1A2 SLC1A4 SLC22A1 SLC22A7 SLC23A2 SLC25A15 SLC25A20 SLC25A37 SLC26A2 SLC27A2 SLC27A5 SLC2A2 SLC35D1 SLC38A1 SLC38A2 SLC38A4 SLC39A14 SLC39A4 SLC39A8 SLC46A3 SLC47A1 SLC4A2 SLC4A4 SLC66A2 SLC6A1 SLC6A12 SLC6A13 SLC6A16 SLC6A8 SLC7A11 SLCO1B1 SLCO1B3 SLCO2B1 SMAD6 SMARCA2 SMARCA4 SMARCB1 SMARCC1 SMC4 SMG5 SMURF2 SMYD2 SMYD3 SNRPA SNRPB SNRPD1 SNRPD2 SNRPE SNX27 SOBP SOCS2 SORD SORL1 SOX4 SOX9 SPAG5 SPARC SPATS2 SPINK1 SPP1 SPP2 SPTAN1 SQLE SQSTM1 SRD5A1 SRD5A2 SRI SRM SRP72 SRPK2 SRPX SRSF7 SSR1 SSR2 ST3GAL6 ST6GAL1 STAB2 STARD5 STAT1 STEAP1 STEAP3 STIL STIP1 STK17A STK39 STMN1 SUB1 SUCLG2 SUCO SULT1A1 SULT1A2 SULT1C2 SULT1E1 SULT2A1 SUOX SUZ12 SYBU SYNE1 SYNJ2 TACC3 TAF6 TAGLN2 TARBP1 TAT TBC1D16 TBCB TBCE TBXA2R TCEAL9 TCIM TDO2 TENM1 TES TESC TF TFPI TFR2 TFRC TGDS TGFB1 THBS4 THOC2 THSD7A THY1 TIAM1 TKFC TKT TM4SF1 TMED3 TMEM106C TMEM131L TMEM45A TMEM47 TMF1 TMPO TMSB10 TMT1A TNFRSF21 TOP2A TOPBP1 TOX3 TP53BP2 TP53I3 TPD52L1 TPGS2 TPM1 TPM2 TPM4 TPR TPRKB TPX2 TRAF5 TRIB1 TRIM22 TRIM28 TRIM33 TRIM66 TRIP13 TSC22D3 TTC13 TTC38 TTC39A TTK TTLL4 TTPAL TTR TUBA1B TUBA1C TUBA4A TUBB TUBB2A TUBB3 TUBB4B TUBG1 TUFT1 TUG1 TULP3 TUT7 TWF1 TXNIP TXNRD1 TYMS U2SURP UBA2 UBAP2 UBAP2L UBE2C UBE2E1 UBE2Q1 UBE2S UBR5 UCHL1 UCKL1 UGP2 UGT2B15 UGT2B28 UPB1 UPF3B USP1 USP3 UTP18 VARS1 VCAN VEZF1 VIL1 VIPR1 VPS13B VPS45 VPS72 VSIG4 WASHC5 WSB2 XDH XPOT YAP1 YIPF3 YWHAB YWHAH YWHAZ ZBTB20 ZC3H13 ZCCHC24 ZFAND5 ZFP36 ZG16 ZGPAT ZNF706 ZNF83 ZWINT ZYX

Column: mmc4.xlsx-GSE15239-Gene_Symbol
Genes (446): ABCA8 ABHD5 ADAM19 ADAMTS1 ADCY1 ADM AKAP12 AKIRIN1 ALAS1 ALB ALOX5 ALOX5AP AMD1 ANK3 ANKRD28 ANKRD55 ANKZF1 AOPEP APOLD1 ARHGEF37 ARHGEF40 ARL4C ARL5B ATF3 ATF7IP2 ATP2B1 ATXN7L1 B3GNT5 B4GALT5 BAG3 BAG4 BASP1 BCL2A1 BCL2L11 BHLHE40 BIRC3 BTBD19 BTG3 C11orf96 C16orf54 C21orf91 C5AR1 C9orf72 CASP4 CAT CBR4 CBS CCDC71L CCDC90B CCL20 CCL4 CCNL1 CCR1 CD44 CD53 CD55 CD83 CDC37L1 CDKN1A CEBPA CEBPD CEMIP2 CHI3L1 CHPT1 CIRBP CLCN5 CLDN1 CLDN14 CLEC7A CMTM2 CNTLN COQ10B CORO1C CPEB4 CR1 CREM CRISPLD2 CRP CRY1 CSF2RB CSF3R CSNK1D CSRNP1 CXCL1 CXCL8 CXCR2 CXCR4 CYRIA CYTIP DBP DCP1B DDX17 DDX21 DENND4A DNAJB1 DORIP1 DTWD1 DUSP16 DUSP2 DUSP5 EEIG1 EEPD1 EHD4 EHF EIF1 ELF3 ELL2 EMP1 EPHA2 ERBB3 ETFBKMT ETS2 EVI2B F11 FAHD2A FAM107A FAM217B FCGR3B FCN1 FGR FIGN FMO5 FOSL1 FOSL2 FOXK2 FOXO1 FPR1 FRMD4A FRMD6 G0S2 GABARAPL1 GADD45B GALNT2 GALT GAREM1 GATA6 GBP1 GCA GCH1 GCLM GJA1 GK GLG1 GPAM GPAT3 GPBP1L1 GPCPD1 GPR183 GRAMD4 GRTP1 GSPT1 GSTA4 GTF2IRD2 HBEGF HCAR3 HDHD3 HEXIM2 HGD HIPK2 HIVEP1 HIVEP2 HMOX1 HNF1A HNMT HNRNPA1 HOMER1 HOXB3 HSPA6 ICAM1 IDH1 IER3 IL15RA IL18RAP IL1RN IL33R IL4R IRAK2 IRF1 ITGAM ITPRIP JOSD1 JUN JUND KCNJ15 KCNK1 KDM6B KDM7A KIAA0040 KIAA1671 KLF16 KLF6 KLHDC10 KLHL15 KRT18 LAPTM5 LCP2 LDLR LHFPL2 LONRF3 LRRC37A2 LRRC8B LURAP1L MAF MAFF MAFK MAP1LC3B MAP3K13 MAP3K14 MAP3K8 MAPRE1 MAVS MBNL2 MCL1 METRNL MFSD2A MGAM MIDEAS MIDN MMD MMP19 MOGAT1 MPEG1 MPHOSPH9 MPZL3 MREG MT1G MT1M MXD1 MYADM MYC MYCL NAGS NAMPT NANOG NAPEPLD NBPF20 NCF2 NCOA7 NEDD9 NEURL1B NFATC2 NFIL3 NINL NIPAL3 NNMT NOCT NOLC1 NR1I3 NR2F2 NR4A3 NR5A2 NRG1 NRIP1 NSMCE4A NUFIP2 OARD1 ODC1 OSBPL11 OSGIN2 PALM2AKAP2 PCGF3 PDCD6 PDE4B PDLIM5 PELI1 PFKFB3 PGM2 PHLDA1 PHLDA2 PIK3R5 PIM1 PIM3 PLAUR PLBD1 PLEK PLEKHB2 PLIN2 PLK2 PLK3 PNPLA8 PNRC1 PPARGC1A PPP1R15A PPP1R15B PPP1R3E PPP2R2A PPP6R2 PPRC1 PRKAB2 PROK2 PSMD12 PTGS2 PTP4A1 PTPRC PTPRE RALGDS RAPH1 RASSF2 RCAN1 RDH12 REL RELB RGCC RGS1 RGS2 RHOU RIPK4 RND1 RND3 RNF19A RNF43 RPL37A RPRD1B RRS1 RTP3 RTP4 RUBCNL RUNX1T1 S100A10 S100A12 S100A8 S100A9 S100P SAMSN1 SARDH SCG5 SDC4 SEC14L1 SELE SELL SEMA6A SERPINB1 SERPINB8 SERPINB9 SERPINE1 SERTAD1 SESN2 SFXN1 SFXN5 SGK1 SGMS2 SH3RF2 SHB SINHCAF SIPA1L2 SKIDA1 SLA SLC16A6 SLC20A1 SLC25A33 SLC25A34 SLC2A3 SLC30A1 SLC38A2 SLC6A16 SLC7A1 SMIM14 SOCS1 SOCS2 SOCS3 SOCS6 SPIDR SPRY2 SPSB1 SPTBN1 SRGN STAT3 STBD1 STK17A STX3 SYTL3 TBX3 TDRD6 TEF TENT5A TF TGIF1 TGM2 THBD THBS1 THEMIS2 TIMM23B TIPARP TJP2 TLR2 TLR4 TM4SF1 TMEM106A TMPRSS2 TNFAIP3 TNFAIP6 TNFRSF10D TNFRSF12A TNFSF10 TNFSF11 TP53BP2 TPPP2 TPST1 TRIM13 TRIM66 TRMT11 TRMT13 TSC22D2 TTC17 TTF1 TUBB6 TXNIP UGCG UNC119B UNC5CL UPP1 USP2 VAPB VNN1 VNN2 WEE1 WWC1 XAF1 YBEY YPEL2 ZBTB21 ZBTB3 ZDHHC21 ZFAND5 ZFP36 ZFP41 ZHX3 ZKSCAN1 ZNF165 ZNF182 ZNF226 ZNF30 ZNF367 ZNF397 ZNF493 ZNF514 ZNF518A ZNF564 ZNF573 ZNF692 ZNF697 ZNF766 ZNF862 ZSCAN2 ZSWIM6 ZYX
